Paper: PMC12211273
Gene lists read by software from the paper's tables and supplementary files (Rummagene). Names were converted to human gene symbols, whatever the organism studied; row order is not kept.

Column: 40001_2025_2702_MOESM2_ESM.docx-1-Gene
Genes (5): MEFV, CASP4, CASP1, NLRP3, RIPK2

Column: 40001_2025_2702_MOESM2_ESM.docx-1-Gene_1
Genes (6): GSDMD, TLR3, CASP7, NFKB1, STAT3, TFRC

Column: 40001_2025_2702_MOESM2_ESM.docx-2-Gene
Genes (8): GSDME, GAPDH, MLKL, RIPK3, RIPK1, GSDMD, ELP2, NLRP3
